Paper: PMC6886858
Gene lists read by software from the paper's tables and supplementary files (Rummagene). Names were converted to human gene symbols, whatever the organism studied; row order is not kept.

Column: pone.0225651.s002.xlsx-Table_S2-Gene_A
Caption: used to query the text-mining tool, I2E. We retrieved a total of 1,904 hits (**S2 Table**)  Prior information from text-mining.Each row corresponds one regulatory relationship (“Gene A”, “Relation”, “Gene B”), PubMed ID, and the original text describing the relationship (Hit).(XLSX)  Click here for additional data file
Genes (148): ABCA1, ADAR, AIM2, ANLN, APOL1, APOL2, BRCA2, BRIP1, BTN3A2, BTN3A3, BUB1, CARD16, CASP1, CASP10, CCL2, CCNA2, CCNB2, CCR1, CD274, CD2AP, CD38, CDC6, CEACAM1, CENPE, CENPF, CEP55, CHMP5, CLSPN, CMPK2, CXCL10, CYSLTR1, DDX60, DHX58, DLGAP5, DTX3L, E2F8, EIF2AK2, ELL2, EMP1, EPSTI1, FAS, FCGR2B, FFAR2, GADD45B, GBP1, GBP2, GBP4, GBP5, HERC5, HERC6, HLA-A, HLA-C, HMMR, IDH2, IFI16, IFI27, IFI35, IFIH1, IFIT1, IFIT2, IFIT3, IFITM1, IFITM3, IL1RN, IRF1, IRF4, IRF7, ISG15, JAK2, KIF11, KIF15, KIF18A, KIF23, KNL1, LAMP3, LGALS9, LRRCC1, MARCKS, MELK, MICB, MKI67, MLKL, MOV10, MR1, MT1A, MT2A, MTF1, MX1, MX2, MYBL2, MYDGF, NBN, NCAPG2, NDC80, NMI, NOD2, OAS1, OAS3, OASL, PARP14, PARP9, PDCD1LG2, PLK1, PLSCR1, PML, PNPT1, POU2AF1, PRDM1, PSAT1, PSMB9, PSTPIP2, RIGI, RRM2, RSAD2, SAMD9, SAMD9L, SAT1, SERPING1, SIGLEC1, SP100, SP110, SP140, STAT1, STAT2, STIL, TAP1, TAP2, TIFA, TNFAIP3, TNFAIP6, TNFRSF17, TNFRSF9, TNFSF10, TNFSF13B, TOP2A, TPX2, TRIM21, TRIM38, TRIM5, TRIM6, TYMS, UBE2L6, USP18, WEE1, XAF1, XRN1, ZBP1, ZC3HAV1

Column: pone.0225651.s002.xlsx-Table_S2-Gene_B
Genes (134): ABCA1, ADAR, AIM2, APOL1, APOL2, BLZF1, BRCA2, BRIP1, BST2, BTN3A1, BTN3A2, BTN3A3, BUB1, CASP1, CASP10, CCL2, CCNA2, CCNB2, CD164, CD274, CD2AP, CD38, CDC6, CEACAM1, CENPE, CENPF, CEP55, CIP2A, CLSPN, CXCL10, CYSLTR1, DDX60, DHX58, DLGAP5, DTL, DTX3L, EIF2AK2, FANCI, FAS, FCGR2B, FFAR2, FRMD3, GADD45B, GBP1, GBP2, GBP4, GBP5, HERC5, HLA-A, HLA-C, HMMR, IFI16, IFI27, IFI35, IFIH1, IFIT1, IFIT2, IFIT3, IFITM1, IFITM3, IL1RN, IRF1, IRF4, IRF7, ISG15, JAK2, KIF11, KIF15, KIF18A, KIF23, KNL1, LY6E, MASTL, MELK, MKI67, MLKL, MR1, MT1A, MT1X, MT2A, MTF1, MX1, MX2, MYBL2, NBN, NDC80, NMI, NOD2, OAS1, OAS3, OASL, PARP14, PARP9, PDCD1LG2, PLK1, PLSCR1, PMAIP1, PML, POLB, PRDM1, PSAT1, PSMB9, RIGI, RNF213, RRM2, RSAD2, SAMD9, SAMD9L, SP100, SP110, SP140, SP140L, STAT1, STAT2, TAP1, TAP2, TNFAIP3, TNFRSF17, TNFRSF9, TNFSF10, TNFSF13B, TOP2A, TPX2, TRAFD1, TRIM21, TRIM38, TRIM5, TRIM6, TYMS, USP18, USP25, WEE1, XAF1, ZBP1

Column: pone.0225651.s004.xlsx-Table_S4-Final_network
Caption: The final network had 277 nodes and 598 edges, excluding singletons (Fig 6 and **S4 Table**)  The final network edges.Color represents the WGCNA module name and weight is the edge frequency in 100 runs.(XLSX)  Click here for additional data file
Genes (181): ACOT9, ANKFY1, ANKRD22, ANLN, APOL1, APOL2, APOL6, ARHGAP11A, ATAD5, BHLHE41, BLTP1, BLZF1, BRCA2, BST2, BTN3A1, CARD16, CASP10, CCNA2, CD164, CD274, CD300A, CD38, CENPE, CEP55, CHMP5, CLSPN, CMTR1, CXCL10, CYSLTR1, DAPP1, DDX60, DENND5B, DHX58, DLGAP5, DOCK4, DTL, ELL2, EMP1, FAM8A1, FANCI, FAS, FBXO39, FFAR2, FMNL2, FRMD3, GALM, GBP1, GBP2, GBP4, GBP5, GBP6, GLDC, GNB4, GRAMD1B, GTPBP2, HERC5, HERC6, HMMR, HSH2D, IDH2, IFI16, IFI27, IFI35, IFI44, IFIH1, IFIT1, IFITM3, IL1RN, IRF1, IRF4, IRF7, ISG15, ITM2C, JAK2, KIAA1958, KIF11, KLHDC7B, KNL1, KPNB1, LAMP3, LGALS3BP, LGALS9, LGALS9B, LMNB1, LRRCC1, LY6E, MARCKS, MELK, METTL4, MOV10, MR1, MT1F, MT1H, MT2A, MTF1, NAPA, NCAPG, NMI, NOD2, NTNG2, NUB1, OAS1, OAS2, OAS3, OR52K1, OR52K2, PARP11, PARP14, PARP9, PATL1, PDIA4, PHF11, PIK3AP1, PLAAT2, PLK1, PLSCR1, PML, PNPT1, POLB, POU2AF1, PRDM1, PSTPIP2, PTP4A1, RFLNB, RIGI, RNF44, RRM2, RSAD2, SAT1, SEC11C, SERPING1, SESTD1, SHCBP1, SHISA5, SIGLEC1, SLC27A2, SLFN12, SMC4, SP100, SP110, SP140, SP140L, SPG11, SPTLC2, SQOR, STAT1, STAT2, STIL, TAP1, TAP2, TDRD7, TIFA, TMEM123, TMEM140, TMEM62, TNFAIP3, TNFRSF17, TNFSF10, TOR1A, TOR1B, TRAFD1, TRAM2, TRIM14, TRIM21, TRIM38, TRIM5, TRIM6, TXNDC11, TXNDC5, TYMS, UAP1, UBE2L6, UBQLNL, UNC93B1, USP18, USP25, XAF1, ZBP1, ZC3HAV1, ZNF684, ZWILCH

Column: pone.0225651.s004.xlsx-Table_S4-Unnamed_3
Genes (180): ABCA1, ACOT9, ADAR, ANKFY1, APOL6, ARHGAP11A, ARHGAP11B, BHLHE41, BLTP1, BLZF1, BRCA2, BST2, BUB1, C1GALT1, CASP1, CASP10, CCL2, CD164, CD274, CD2AP, CD300A, CD38, CDC6, CDK17, CEACAM1, CEP55, CIP2A, CLSPN, CMPK2, CMTR1, CXCL10, DAPP1, DHRS9, DOCK4, E2F8, EPSTI1, ESCO2, ETV7, FAM111B, FAM8A1, FANCI, FAS, FBXO39, FCGR2B, FMNL2, FRMD3, GADD45B, GALM, GBP1, GBP2, GBP4, GBP5, GBP6, GLDC, GNB4, GPR42, GPRC5D, GRAMD1B, HSH2D, IDH2, IFI27, IFI35, IFI44L, IFI6, IFIH1, IFIT2, IFIT3, IFIT5, IFITM1, IRF7, ITM2C, JUP, KIAA1958, KIF23, KLHDC7B, KPNB1, LAP3, LGALS3BP, LGALS9B, MASTL, MCM10, METTL4, MICB, MKI67, MLKL, MR1, MS4A4A, MT1G, MT1H, MT1X, MX1, MX2, MYBL2, MYO1D, MZB1, NAGK, NAPA, NCAPG, NEXN, NMI, NOD2, NTNG2, NUSAP1, OAS2, OR52H1, OR52K1, OR52K2, OTOF, PARM1, PARP12, PCLAF, PDIA4, PGAP1, PHACTR2, PIK3AP1, PLAAT2, PLSCR1, PMAIP1, POLB, POU2AF1, PRDM1, PRR11, PRRG4, PSAT1, PSMB9, PSTPIP2, RBM43, RNF44, RTP4, RUMY3, SAMD9L, SAT1, SEC11C, SESTD1, SHCBP1, SHISA5, SLC27A2, SLFN12, SMC4, SP140, SP140L, SPATS2L, SPG11, SPTLC2, SQOR, SRBD1, STAT2, TAP1, TAP2, TDRD7, TIFA, TIMM10, TMEM123, TMEM140, TMEM62, TMOD2, TNFAIP6, TNFRSF9, TNFSF10, TNFSF13B, TOP2A, TOR1A, TOR1B, TRAM2, TRANK1, TRIM21, TXNDC11, TXNDC5, UAP1, UBE2J1, UBQLNL, UNC93B1, USP25, WDFY1, WEE1, XRN1, ZBP1, ZCCHC2, ZNF684, ZWILCH

Column: pone.0225651.s003.xlsx-Table_S3-Prior_network
Caption: genes and edges were unique gene pair relationships with assigned weights (Fig 4 and **S3 Table**)  The prior network edges with weight.(XLSX)  Click here for additional data file
Genes (145): ABCA1, ADAR, AIM2, ANLN, APOL1, APOL2, BRCA2, BRIP1, BTN3A2, BTN3A3, BUB1, CARD16, CASP1, CASP10, CCL2, CCNA2, CCNB2, CCR1, CD274, CD2AP, CD38, CDC6, CEACAM1, CENPE, CENPF, CEP55, CHMP5, CLSPN, CMPK2, CXCL10, CYSLTR1, DDX60, DHX58, DLGAP5, DTX3L, E2F8, EIF2AK2, ELL2, EMP1, EPSTI1, FAS, FCGR2B, FFAR2, GADD45B, GBP1, GBP2, GBP4, GBP5, HERC5, HERC6, HMMR, IDH2, IFI16, IFI27, IFI35, IFIH1, IFIT1, IFIT2, IFIT3, IFITM1, IFITM3, IL1RN, IRF1, IRF4, IRF7, ISG15, JAK2, KIF11, KIF15, KIF18A, KIF23, KNL1, LAMP3, LGALS9, LRRCC1, MARCKS, MELK, MICB, MKI67, MLKL, MOV10, MR1, MT1A, MT2A, MTF1, MX1, MX2, MYBL2, NBN, NCAPG2, NDC80, NMI, NOD2, OAS1, OAS3, OASL, PARP14, PARP9, PDCD1LG2, PLK1, PLSCR1, PML, PNPT1, POU2AF1, PRDM1, PSAT1, PSMB9, PSTPIP2, RIGI, RRM2, RSAD2, SAMD9, SAMD9L, SAT1, SERPING1, SIGLEC1, SP100, SP110, SP140, STAT1, STAT2, STIL, TAP1, TAP2, TIFA, TNFAIP3, TNFAIP6, TNFRSF17, TNFRSF9, TNFSF10, TNFSF13B, TOP2A, TPX2, TRIM21, TRIM38, TRIM5, TRIM6, TYMS, UBE2L6, USP18, WEE1, XAF1, XRN1, ZBP1, ZC3HAV1

Column: pone.0225651.s003.xlsx-Table_S3-Unnamed_1
Caption: genes and edges were unique gene pair relationships with assigned weights (Fig 4 and **S3 Table**)  The prior network edges with weight.(XLSX)  Click here for additional data file
Genes (132): ABCA1, ADAR, AIM2, APOL1, APOL2, BLZF1, BRCA2, BRIP1, BST2, BTN3A1, BTN3A2, BTN3A3, BUB1, CASP1, CASP10, CCL2, CCNA2, CCNB2, CD164, CD274, CD2AP, CD38, CDC6, CEACAM1, CENPE, CENPF, CEP55, CIP2A, CLSPN, CXCL10, CYSLTR1, DDX60, DHX58, DLGAP5, DTL, DTX3L, EIF2AK2, FANCI, FAS, FCGR2B, FFAR2, FRMD3, GADD45B, GBP1, GBP2, GBP4, GBP5, HERC5, HMMR, IFI16, IFI27, IFI35, IFIH1, IFIT1, IFIT2, IFIT3, IFITM1, IFITM3, IL1RN, IRF1, IRF4, IRF7, ISG15, JAK2, KIF11, KIF15, KIF18A, KIF23, KNL1, LY6E, MASTL, MELK, MKI67, MLKL, MR1, MT1A, MT1X, MT2A, MTF1, MX1, MX2, MYBL2, NBN, NDC80, NMI, NOD2, OAS1, OAS3, OASL, PARP14, PARP9, PDCD1LG2, PLK1, PLSCR1, PMAIP1, PML, POLB, PRDM1, PSAT1, PSMB9, RIGI, RNF213, RRM2, RSAD2, SAMD9, SAMD9L, SP100, SP110, SP140, SP140L, STAT1, STAT2, TAP1, TAP2, TNFAIP3, TNFRSF17, TNFRSF9, TNFSF10, TNFSF13B, TOP2A, TPX2, TRAFD1, TRIM21, TRIM38, TRIM5, TRIM6, TYMS, USP18, USP25, WEE1, XAF1, ZBP1

Column: pone.0225651.s001.xlsx-Table_S1-geneSymbol
Caption: and 431 corresponding genes in the three modules for the following Bayesian network analyses (**S1 Table**)  The genes in the three selected WGCNA modules.The table lists the modules (Module), transcript clusters (TC), gene symbol (geneSymbol) and gene name (geneName).(XLSX)  Click here for additional data file
Genes (304): ABCA1, ACOT9, ADAR, AIM2, ANKFY1, ANKRD22, ANLN, APOL1, APOL2, APOL6, ARHGAP11A, ARHGAP11B, ASPM, ATAD5, BHLHE41, BLTP1, BLZF1, BRCA2, BRIP1, BST2, BTN3A1, BTN3A2, BTN3A3, BUB1, C1GALT1, C4orf33, CARD16, CASP1, CASP10, CCL2, CCNA2, CCNB2, CCR1, CD164, CD274, CD2AP, CD300A, CD38, CDC6, CDK17, CEACAM1, CENPE, CENPF, CEP55, CHMP5, CIP2A, CLSPN, CMPK2, CMTR1, CXCL10, CYSLTR1, DAPP1, DDX60, DDX60L, DENND5B, DHRS9, DHX58, DLGAP5, DOCK4, DTL, DTX3L, DYNLT1, E2F8, EIF2AK2, ELL2, EMP1, EPSTI1, ESCO2, ETV7, FAM111B, FAM8A1, FANCI, FAS, FBXO39, FCGR2B, FFAR2, FMNL2, FRMD3, GADD45B, GALM, GBP1, GBP2, GBP3, GBP4, GBP5, GBP6, GLDC, GNB4, GPD2, GPR42, GPRC5D, GRAMD1B, GTPBP2, H1-5, H1-6, H2AC13, H2AC21, H2BC11, H2BC12, H2BC13, H2BC14, H2BC15, H2BC17, H2BC21, H2BC3, H2BC5, H2BC9, HERC5, HERC6, HLA-A, HLA-C, HMMR, HSH2D, IDH2, IFI16, IFI27, IFI35, IFI44, IFI44L, IFI6, IFIH1, IFIT1, IFIT2, IFIT3, IFIT5, IFITM1, IFITM3, IL1RN, IRF1, IRF4, IRF7, ISG15, ITM2C, JAK2, JCHAIN, JUP, KIAA1958, KIF11, KIF15, KIF18A, KIF23, KLHDC7B, KNL1, KPNB1, LAMP3, LAP3, LGALS3BP, LGALS9, LGALS9B, LMNB1, LRRCC1, LY6E, MARCKS, MASTL, MCM10, MELK, METTL4, MICB, MKI67, MLKL, MOV10, MR1, MS4A4A, MT1A, MT1F, MT1G, MT1H, MT1X, MT2A, MTF1, MX1, MX2, MYBL2, MYDGF, MYO1D, MZB1, NAGK, NAPA, NBN, NCAPG, NCAPG2, NDC80, NEXN, NMI, NOD2, NTNG2, NUB1, NUSAP1, OAS1, OAS2, OAS3, OASL, OR52H1, OR52K1, OR52K2, OTOF, PARM1, PARP11, PARP12, PARP14, PARP9, PATL1, PCLAF, PDCD1LG2, PDIA4, PGAP1, PHACTR2, PHF11, PIK3AP1, PLAAT2, PLK1, PLSCR1, PMAIP1, PML, PNPT1, POLB, POU2AF1, PRDM1, PRR11, PRRG4, PSAT1, PSMB9, PSTPIP2, PTP4A1, RBM43, RFLNB, RIGI, RNF213, RNF44, RRM2, RSAD2, RTP4, RUMY3, SAMD9, SAMD9L, SAT1, SEC11C, SERPING1, SESTD1, SHCBP1, SHISA5, SIGLEC1, SLC27A2, SLFN12, SMC4, SP100, SP110, SP140, SP140L, SPATS2L, SPG11, SPTLC2, SQOR, SRBD1, STAT1, STAT2, STIL, TAP1, TAP2, TASL, TDRD7, TIFA, TIMM10, TMEM123, TMEM140, TMEM62, TMOD2, TNFAIP3, TNFAIP6, TNFRSF17, TNFRSF9, TNFSF10, TNFSF13B, TOP2A, TOR1A, TOR1B, TPX2, TRAFD1, TRAM2, TRANK1, TRIM14, TRIM21, TRIM38, TRIM5, TRIM6, TXNDC11, TXNDC5, TYMS, UAP1, UBE2J1, UBE2L6, UBQLNL, UNC93B1, USP18, USP25, WDFY1, WEE1, XAF1, XRN1, ZBP1, ZC3HAV1, ZCCHC2, ZNF684, ZWILCH
